Source: Rummagene, which extracts columns of genes from supplementary tables. Genes are given as human symbols even where the study used another organism, and not in the table's order.

Genes (7): C4A, C2, C5, C3, C9, C7, C6
Column: 41598_2025_Article_28023.nxml-Table_5-Class

Paper: PMC12739122
